Source: Rummagene, which extracts columns of genes from supplementary tables. Genes are given as human symbols even where the study used another organism, and not in the table's order.

Genes (24): BCCIP, CFDP1, CHAMP1, CSTF2, DDX59, GNL3, HAT1, INTS13, NNMT, NSMCE3, PCLAF, PNKP, PNP, PPM1G, PSME3, RBM12, RBM39, RTRAF, SNW1, UBE2T, WDR70, YY1, ZC3H11A, ZNF644
Column: EMBR-24-e57585-s012.xlsx-esiRNAs_sequences-ID_Ensembl
Caption: HCT116 cells were transfected in 96‐wells plate with each esiRNA from the library (Dataset **EV1**)  Dataset EV1  Click here for additional data file

Genes (24): BCCIP, CFDP1, CSTF2, DDX59, GNL3, HAT1, INTS13, NNMT, NSMCE3, PCLAF, PNKP, PNP, PPM1G, PSME3, RBM12, RBM39, RTRAF, SNW1, UBE2T, UBQLN2, WDR70, YY1, ZC3H11A, ZNF644
Column: EMBR-24-e57585-s012.xlsx-esiRNAs_sequences-Gene_name
Caption: HCT116 cells were transfected in 96‐wells plate with each esiRNA from the library (Dataset **EV1**)  Dataset EV1  Click here for additional data file

Genes (745): AASDHPPT, ABCF1, ACACA, ACACB, ACBD3, ACIN1, ACLY, ACOT1, ACOT7, ACP1, ACP6, ACSL3, ACTB, ACTG1, ACTMAP, ACTN4, ADA, ADAR, ADNP, ADPRHL1, ADRM1, ADSL, ADSS2, AGAP3, AHCY, AIFM1, AIMP2, AIP, AK2, ALDH18A1, ALDH7A1, ALDH9A1, ALDOA, ALKBH4, ALOX12B, ANKHD1, ANXA2, ANXA7, APIP, APOD, ARAF, ARFGAP1, ARG1, ARID3B, ARPIN, ASPSCR1, ASRGL1, ATAD3B, ATP1A1, ATP2A2, ATP5F1A, ATP5F1B, ATP5PO, ATP6V1A, ATP6V1B2, ATRX, ATXN2L, AZGP1, BAIAP2L1, BAZ1A, BAZ2A, BCCIP, BCLAF1, BCOR, BKGD, BLMH, BPNT1, BUB1B, BUB3, C1orf35, C6orf132, C8orf33, CACYBP, CAD, CALCOCO1, CALML5, CAND1, CAPN1, CAPZA2, CAPZB, CARM1, CARS1, CAST, CAT, CBR1, CBS, CCDC6, CCDC86, CCDC97, CCNB1, CCS, CCT2, CCT3, CCT4, CCT5, CCT6A, CCT7, CCT8, CDC73, CDK1, CDSN, CEBPZ, CFL1, CHD4, CHD8, CHERP, CHORDC1, CIAO3, CIAPIN1, CIZ1, CKAP5, CKB, CLCC1, CLTC, CLUH, CMBL, CNBP, CNN3, COASY, COIL, COPB1, COPB2, COPG2, CORO1B, CORO1C, CPNE1, CPNE3, CPPED1, CRKL, CSE1L, CSRP2, CSTF1, CTBP1, CTPS1, CTSD, CTTN, DARS1, DBN1, DBNL, DCAF7, DCD, DCTPP1, DDX10, DDX17, DDX18, DDX20, DDX21, DDX24, DDX39B, DDX3X, DDX46, DDX49, DDX5, DDX50, DDX54, DENND5B, DHX15, DHX30, DHX8, DHX9, DIDO1, DNAJC2, DNAJC7, DNTTIP2, DPYSL2, DPYSL3, DSC1, DSC3, DSG1, DSP, DUT, DYNC1H1, EBNA1BP2, ECHS1, EDC3, EDC4, EEF1A1, EEF1A2, EEF1B2, EEF1G, EEF2, EFNB2, EFTUD2, EGLN1, EIF2S3, EIF3F, EIF4A1, EIF4A3, EIF4EBP1, EIF5A, EIF6, ELAVL1, ELF2, ELOA, ELP1, EMD, ENO1, EPPK1, EPRS1, EPS15, ERO1A, ESF1, ESYT1, EXOSC10, EXOSC9, FAM168B, FARSB, FASN, FBL, FBXO22, FEN1, FHL1, FHL3, FKBP4, FKBP8, FLAD1, FLG2, FLNA, FLNB, FN3KRP, FSCN1, FTO, FTSJ3, FUBP1, FUS, G6PD, GALK1, GAPDH, GART, GATD3, GCLC, GEMIN5, GGCT, GLOD4, GLRX3, GLUL, GMDS, GMPS, GNAS, GNB1L, GNL2, GNL3, GNL3L, GOPC, GPATCH1, GPATCH4, GPD2, GPHN, GPX1, GRB2, GRWD1, GSDMA, GSPT1, GSR, GSTM3, GSTP1, GTF2F1, GTF2F2, GTF3C1, GTF3C5, GTPBP1, GTPBP4, H1-2, H2AC11, H3C15, H4C1, HCFC1, HEATR1, HLCS, HMGCL, HNRNPA1, HNRNPA2B1, HNRNPA3, HNRNPC, HNRNPF, HNRNPH1, HNRNPK, HNRNPL, HNRNPLL, HNRNPM, HNRNPR, HNRNPU, HPRT1, HSD17B10, HSD17B4, HSD17B8, HSP90AA1, HSP90AB1, HSP90B1, HSPA1A, HSPA4, HSPA4L, HSPA5, HSPA6, HSPA8, HSPA9, HSPD1, HSPH1, HUWE1, IAH1, IBA57, IDE, IGF2BP1, ILF3, ILKAP, IPO5, IRS4, ISOC1, ISOC2, ISYNA1, ITPA, ITPK1, IVNS1ABP, JMJD1C, JPT2, JUP, KBTBD11, KDM3A, KHDRBS1, KHSRP, KIF23, KIF4A, KIF5B, KIFC1, KNOP1, KPLCE, KPNB1, KPRP, KRI1, LANCL1, LANCL2, LARP1, LARS1, LAS1L, LBR, LCMT1, LCMT2, LDHA, LDHB, LENG8, LGALS3, LGALS7, LMNB1, LRPPRC, LRRC15, LRRC47, LSM12, LTF, LYPLAL1, LYZ, MAP1B, MAP4, MAPK1, MAPK1IP1L, MARCKS, MAT2A, MATR3, MAVS, MAZ, MBNL1, MCCC1, MCCC2, MCM3, MCM4, MCM6, MCM7, MCMBP, MDC1, MDH2, MDN1, MECP2, MEPCE, METTL2A, METTL2B, MGMT, MKI67, MKLN1, MOCS2, MPP2, MRE11, MRTFB, MSH3, MSH6, MTA2, MTAP, MTHFD1, MYBBP1A, MYH9, NACA, NADK2, NASP, NAT10, NCCRP1, NDRG1, NEDD1, NEK9, NHLRC2, NIFK, NIT1, NKRF, NLE1, NME1, NOC2L, NOL11, NOL6, NOL8, NOLC1, NONO, NOP2, NOP53, NPEPPS, NPM1, NPM3, NRDC, NSUN2, NT5DC2, NTMT1, NUCKS1, NUCLEOLIN, NUDC, NUMA1, NUP153, NUP155, NUP205, NUP50, NVL, OGT, OLA1, ORC2, OTUB1, PA2G4, PAICS, PAIP1, PALLD, PAPOLA, PARK7, PARP1, PBK, PC, PCBP1, PCBP2, PCCA, PCCB, PCM1, PCMT1, PCYT1A, PDCD11, PDCD2L, PDCD4, PDCD6IP, PDIA3, PDIA6, PDLIM5, PEF1, PEPD, PES1, PFAS, PFKP, PGAM1, PGLS, PGM3, PHAX, PHB1, PHF8, PHGDH, PIGR, PITHD1, PITRM1, PKM, PLAA, PLCG1, PLD3, PLPBP, PLS3, PM20D2, PMPCB, PNN, PNP, POF1B, POLDIP3, POLH, PPA1, PPAT, PPIA, PPIL2, PPIL4, PPME1, PPP1CB, PPP1R10, PPP2CA, PPP2R1A, PPP2R2A, PPP5C, PRDX1, PRDX2, PRDX3, PRDX4, PRDX6, PRKACA, PRKDC, PRMT1, PRMT3, PRPF3, PRPF6, PRPS1, PRPSAP2, PRSS3, PSMA4, PSMA6, PSMB1, PSMB6, PSMC5, PSMD11, PSMD2, PSMF1, PSMG1, PTBP1, PTER, PTGES3, PTPN11, PUS7, RAB14, RAB18, RAB21, RAB5C, RACK1, RAE1, RAN, RANBP2, RANBP3, RANGAP1, RARS1, RB1CC1, RBM10, RBM11, RBM22, RBM27, RBM4, RBMX, RBPJ, RCC1, RCC2, RELA, REXO4, RFC2, RLIG1, RNF214, RNH1, RNMT, RNPEP, RPA1, RPF2, RPL10, RPL11, RPL12, RPL13, RPL17, RPL18, RPL18A, RPL21, RPL24, RPL3, RPL30, RPL4, RPL5, RPL8, RPL9, RPLP0, RPN1, RPS11, RPS16, RPS2, RPS23, RPS3, RPS3A, RPS4X, RPS8, RRM1, RRP12, RRP1B, RRS1, RTF1, RTF2, RTN3, RUVBL1, S100A8, SAMHD1, SAP30BP, SARS2, SART3, SCLY, SCML2, SDAD1, SEC24A, SEC24B, SEC24C, SELENBP1, SENP6, SERBP1, SERGEF, SERPINB1, SERPINB12, SERPINB3, SERPINB6, SF1, SF3A1, SF3B1, SF3B3, SFN, SFPQ, SFXN1, SHROOM3, SIN3B, SIRT5, SLC25A11, SLC25A3, SLC25A5, SLU7, SMAD2, SMAP1, SMYD5, SND1, SNRNP200, SNRPA1, SNX1, SNX27, SPTBN1, SRFBP1, SRRM2, SRSF6, SRSF7, SSRP1, ST13, STAU1, STEEP1, STIP1, STRAP, STRBP, SUGT1, SULT1A1, SUMF1, SUMO2, SUPT16H, SUPT5H, SURF6, TAGLN2, TARDBP, TBC1D15, TBCB, TBCE, TBL3, TCOF1, TCP1, TENT4B, TES, TGM1, TGM3, THOC2, THOC3, THOP1, THRAP3, THUMPD3, TIGAR, TIMM50, TIPRL, TKT, TLN1, TMEM263, TMPO, TOP2A, TOX4, TP53BP1, TPI1, TPP2, TPR, TPX2, TRAF2, TRAP1, TRIM25, TRIM28, TRIM65, TRIP6, TRIR, TRMT1L, TSG101, TTC4, TUBA1B, TUBA1C, TUBB, TUBB2A, TUBB4B, TUFM, TXN, TXNDC5, TXNL1, UBA1, UBA2, UBA3, UBA6, UBAP2, UBB, UBE2M, UCHL1, UFC1, UGDH, UQCRC1, USP15, USP36, USP5, UTP14A, VAPA, VAPB, VARS1, VDAC1, VDAC2, VIM, WDR18, WDR26, WDR36, WDR43, WDR70, WDR73, WDR77, WIPI2, WRAP73, WWOX, XPO5, XRCC1, XRCC6, XRN2, YBX1, YEATS2, YRDC, YTHDC2, YWHAQ, YWHAZ, ZBTB33, ZC3H11A, ZC3HAV1, ZFR, ZMYM6, ZNF146, ZNF207, ZNF384, ZNF687
Column: EMBR-24-e57585-s005.xlsx-Perseus_Analysis-GN_CHECK
Caption: GNL3‐BirA‐FLAG and addition of biotin. The full list of proteins is available in Dataset **EV2**  Dataset EV2  Click here for additional data file

Paper: PMC10702807
